Paper: PMC8056262
Source: Rummagene, which extracts columns of genes from supplementary tables. Genes are given as human symbols even where the study used another organism, and not in the table's order.

Column: Table_3.xlsx-Normalized_batched_corrected-Gene_Case_ID
Caption: case was included in all five plates. The expression values were log2 transformed ( **Table S3**)  Click here for additional data file
Genes (556): ABCB1 ABL1 ADA AHR AICDA AIRE ARG1 ARG2 ARHGDIB ATG10 ATG12 ATG16L1 ATG5 ATG7 ATM B2M B3GAT1 BATF BATF3 BAX BCAP31 BCL10 BCL2 BCL2L11 BCL3 BCL6 BID BLNK BST1 BST2 BTK BTLA C1QA C1QB C1QBP C1R C1S C2 C3 C4BPA C5 C6 C7 C8A C8B C8G C9 CAMP CARD9 CASP1 CASP10 CASP2 CASP3 CASP8 CCL11 CCL13 CCL15 CCL16 CCL18 CCL19 CCL2 CCL20 CCL22 CCL23 CCL24 CCL26 CCL3 CCL4 CCL5 CCL7 CCL8 CCND3 CCR1 CCR10 CCR2 CCR5 CCR6 CCR7 CCR8 CCRL2 CD14 CD160 CD163 CD164 CD19 CD1A CD1D CD2 CD209 CD22 CD24 CD244 CD247 CD27 CD274 CD276 CD28 CD34 CD36 CD3D CD3E CD4 CD40 CD40LG CD44 CD46 CD48 CD5 CD53 CD55 CD58 CD59 CD6 CD7 CD70 CD74 CD79A CD79B CD80 CD81 CD82 CD83 CD86 CD8A CD8B CD9 CD96 CD99 CDH5 CDKN1A CEACAM1 CEACAM6 CEACAM8 CEBPB CFB CFD CFH CFI CFP CHUK CIITA CISH CLEC4A CLEC4E CLEC5A CLEC6A CLEC7A CLU CMKLR1 CR1 CR2 CRADD CSF1 CSF1R CSF2 CSF2RB CSF3R CTNNB1 CTSC CTSG CTSS CUL9 CX3CL1 CX3CR1 CXCL1 CXCL10 CXCL11 CXCL12 CXCL13 CXCL2 CXCL8 CXCL9 CXCR1 CXCR2 CXCR3 CXCR4 CXCR6 CYBB DEFB1 DEFB103A DEFB103B DEFB4A DPP4 DUSP4 EBI3 EDNRB EGR1 EGR2 ELP1 ENTPD1 EOMES ETS1 FADD FAS FCAR FCER1A FCER1G FCGR2A FCGR2B FCGRT FKBP5 FN1 FOXP3 FYN GATA3 GBP1 GBP5 GFI1 GNLY GP1BB GPI GPR183 GZMA GZMB GZMK HAMP HAVCR2 HFE HLA-A HLA-B HLA-C HLA-DMA HLA-DMB HLA-DOB HLA-DPA1 HLA-DPB1 HLA-DQA1 HLA-DQB1 HLA-DRA HLA-DRB1 HLA-DRB3 HRAS ICAM1 ICAM2 ICAM3 ICAM4 ICAM5 ICOS ICOSLG IDO1 IFI16 IFI35 IFIH1 IFIT2 IFITM1 IFNA2 IFNAR1 IFNAR2 IFNB1 IFNG IFNGR1 IFNL1 IFNL2 IGF2R IKBKB IKBKE IKBKG IKZF1 IKZF2 IKZF3 IL10 IL10RA IL11RA IL12A IL12B IL12RB1 IL13 IL13RA1 IL15 IL16 IL17A IL17B IL17F IL18 IL18R1 IL18RAP IL19 IL1A IL1B IL1R1 IL1R2 IL1RAP IL1RN IL2 IL20 IL21 IL21R IL22 IL22RA2 IL23A IL23R IL26 IL27 IL2RA IL2RB IL2RG IL3 IL32 IL33R IL36R IL4 IL4R IL5 IL6 IL6R IL6ST IL7 IL7R IL9 ILF3 IRAK1 IRAK2 IRAK3 IRAK4 IRF1 IRF3 IRF4 IRF5 IRF7 IRF8 IRGM ITGA2B ITGA4 ITGA5 ITGA6 ITGAE ITGAL ITGAM ITGAX ITGB1 ITGB2 ITLN1 ITLN2 JAK1 JAK2 JAK3 KCNJ2 KIR3DL1 KIR3DL2 KIR3DL3 KIT KLRB1 KLRC1 KLRC2 KLRC3 KLRC4 KLRD1 KLRF1 KLRF2 KLRG1 KLRG2 KLRK1 LAG3 LAIR1 LAMP3 LCK LCP2 LEF1 LGALS3 LIF LILRA1 LILRA2 LILRA3 LILRA4 LILRA5 LILRA6 LILRB1 LILRB2 LILRB3 LILRB4 LILRB5 LITAF LTA LTB4R LTB4R2 LTBR LTF LY96 MAF MALT1 MAP4K1 MAP4K2 MAP4K4 MAPK1 MAPK11 MAPK14 MAPKAPK2 MARCO MASP1 MASP2 MBL2 MCL1 MIF MME MR1 MRC1 MS4A1 MSR1 MUC1 MX1 MYD88 NCAM1 NCF4 NCR1 NFATC1 NFATC2 NFATC3 NFIL3 NFKB1 NFKB2 NFKBIA NFKBIZ NLRP3 NOD1 NOD2 NOS2 NOTCH1 NOTCH2 NT5E PAX5 PDCD1 PDCD1LG2 PDCD2 PDGFB PDGFRB PECAM1 PIGR PLA2G2A PLA2G2E PLAAT4 PLAU PLAUR PML POLR1G POU2F2 PPARG PPBP PRDM1 PRF1 PRKCD PSMB10 PSMB5 PSMB7 PSMB8 PSMB9 PSMC2 PSMD7 PTAFR PTGER4 PTGS2 PTK2 PTPN2 PTPN22 PTPN6 PYCARD RAF1 RAG1 RAG2 RELA RELB RORC RTRAF RUNX1 S100A8 S100A9 S1PR1 SELE SELL SELPLG SERPING1 SH2D1A SIGIRR SKI SLAMF1 SLAMF6 SLAMF7 SLC2A1 SMAD3 SMAD5 SOCS1 SOCS3 SPP1 SRC STAT1 STAT2 STAT3 STAT4 STAT5A STAT5B STAT6 STING1 SYK TAGAP TAL1 TAP1 TAP2 TAPBP TBK1 TBX21 TCF4 TCF7 TFRC TGFB1 TGFBI TGFBR1 TGFBR2 THY1 TICAM1 TIGIT TIRAP TLR1 TLR2 TLR3 TLR4 TLR5 TLR7 TLR8 TLR9 TNF TNFAIP3 TNFAIP6 TNFRSF10C TNFRSF11A TNFRSF13B TNFRSF13C TNFRSF14 TNFRSF17 TNFRSF1B TNFRSF4 TNFRSF8 TNFRSF9 TNFSF10 TNFSF11 TNFSF12 TNFSF13B TNFSF15 TNFSF4 TNFSF8 TOLLIP TP53 TRAF1 TRAF2 TRAF3 TRAF4 TRAF5 TRAF6 TYK2 UBE2L3 VCAM1 VTN XBP1 XCL1 XCR1 ZAP70 ZBTB16 ZEB1
